Paper: PMC9234137
Source: Rummagene, which extracts columns of genes from supplementary tables. Genes are given as human symbols even where the study used another organism, and not in the table's order.

Column: fimmu-13-909189.nxml--Characteristics
Caption: these ten genes, and seven genes with P values < 0.05 were selected ( **Table 1**)  Multivariate Cox analysis was used to further screen prognostic factors and corresponding coefficients of the linear modelARL3CTC-548.K16.2EFHBHILS1METTL7BMLLT3RP11.893F2.14SEL1L3SOX13FAM66C
Genes (6): EFHB MLLT3 TMT1B SOX13 SEL1L3 ARL3
